Gene lists read by software from the paper's tables and supplementary files (Rummagene). Names were converted to human gene symbols, whatever the organism studied; row order is not kept.

Genes (7): ITK, CD27, CTPS1, SH2D1A, RASGRP1, MAGT1, CD70
Column: fimmu-09-01103.nxml--Mutated_gene_number_of_patients_total

Paper: PMC6004768
